Paper: PMC5844884 (part 2 of 2)
Gene lists read by software from the paper's tables and supplementary files (Rummagene). Names were converted to human gene symbols, whatever the organism studied; row order is not kept.

Column: 41467_2018_3264_MOESM4_ESM.xlsx-Figure_5g-Unnamed_1
Caption: performed with genesets retrieved from both public available databases and indicated papers (Supplementary Data **1**)  Supplementary Data 1
Genes (44): MAN1A1 MOCOS EREG IL13RA2 SPARC LAPTM5 SOX4 PARD6B CXCL1 NEDD9 ASMTL ADIRF TNC STOM ID1 EMP1 SYNE3 NR2F1 EPHX1 ALDH3A1 MMP1 KLRC1 PLAAT4 ANGPTL4 LY6E CSF2RA MBP KYNU FSCN1 MATN2 CNOT2 CASP1 CXCR4 PTGS2 EFEMP1 MMP2 ISG20 OLFML2A GPR153 COL6A1 MBNL2 ABCC3 HLA-DPA1 MYH10

Column: 41467_2018_3264_MOESM4_ESM.xlsx-Figure_5g-Unnamed_8
Caption: performed with genesets retrieved from both public available databases and indicated papers (Supplementary Data **1**)  Supplementary Data 1
Genes (57): PON2 NEDD4L SCAMP4 MRPS18B HLA-DRB3 SCNN1A TNFAIP2 MITF S100A2 FHL1 GPRC5C NCF2 CYP1B1 ABCC3 CCN2 KRT7 ADAMTS1 BCL3 SERPINA1 KHDRBS3 SLC5A3 CAV2 FKBP11 POMZP3 FYN PTK7 CXCR4 FTH1 DUSP1 SOX4 CTSB DDR1 HLA-DPA1 SAA2 SOS1 IL15 DLC1 AOX1 GBP2 LAMB1 CX3CL1 TGFBI TNKS FN1 CNPY2 IL11 PPL CDK17 COL5A1 ARHGEF10 MMP1 MCAM ITGB4 RHBDL2 HLA-DRA CRADD SLC4A7

Column: 41467_2018_3264_MOESM4_ESM.xlsx-Figure_5g-Unnamed_15
Caption: performed with genesets retrieved from both public available databases and indicated papers (Supplementary Data **1**)  Supplementary Data 1
Genes (187): LSS ALOX5AP GJA1 TNFSF10 FAM20B CPVL EDIL3 STYXL1 CEP43 H2BC5 COL13A1 ADAMTS1 COPZ2 FZD1 ZMAT5 ATP2B4 KCNK1 SYBU CAV1 STC1 RAP1GAP2 HBEGF CST7 GBP1 KHDRBS3 IL13RA2 LAMA4 EDN1 LAMP3 IL11 TXNIP NUP160 ANGPTL4 FKBP5 LEF1 MED14 GAREM1 NEDD4L DTNA PELI1 ADCY9 OLFML2A KYNU CSF3 ITGB4 H2AC6 CTDSPL CTSC H1-3 IL18 PCDH7 PHC1 TNFRSF10D ST3GAL1 FSCN1 PITX1 COL18A1 ETS2 EDNRA H2AC18 HSPB1 MAPRE2 TAGLN LIF CDT1 ST6GAL1 ZNF76 VEGFA HLA-F ARPC1A ASB1 JAG1 PFKL CEBPD H1-2 IL1A BRF2 ISG20 SUSD5 NCK2 NDUFB2 KCTD12 HOXC4 POMZP3 SERPINE2 PRSS3 ASMTL PTGS2 THBS3 CCL20 CRIP2 GSTP1 MANSC1 RGS2 NR3C2 SH3GL1 TCF3 IL1B GJB3 IGFBP1 PPP2R1B SAT1 PLAAT4 DAB2 CASP1 IDS SUMO3 NMU MMP1 SRGN COL5A1 TMEM156 CD99 H2BC21 S100A4 FPR1 RNF113A SLC25A14 TRRAP SYNJ2BP MORC4 CASP4 ZNF140 B4GALT6 GBP2 BAZ1B APPL2 PHGDH CTSB BIN1 SNTB1 PDGFA PELI2 MOCS1 SOX4 TRAPPC12 ARB2A ALDH1A3 CST1 MAP2K3 SCNN1A TUBGCP3 JAG2 MAGEH1 POGLUT1 STS SERPINE1 ARHGEF5 RGCC ARHGDIB PLOD2 PBX1 RAPGEF1 AGR2 CSF1 CRADD GMFG LPXN PRSS2 S100A2 PCBP3 SDC2 TSPAN1 BMP4 GABRE CCN2 MAN1A1 MMP3 NINJ2 SELENOP TRIM24 DUSP1 IL32 ZFP36L2 HLA-G IL27RA WRAP73 PON2 DAAM1 PTPRU HCFC1R1 POLR3G CASK LY6E SULT1C2 AKR1C2 GAL3ST4

Column: 41467_2018_3264_MOESM4_ESM.xlsx-Figure_Supp_1j-Unnamed_1
Caption: performed with genesets retrieved from both public available databases and indicated papers (Supplementary Data **1**)  Supplementary Data 1
Genes (76): TBC1D9 RGS12 PHF1 TPST2 LIPE MLF1 CAMK2N1 STC2 GLI3 EFR3B RXRA VASP ARL4D TFE3 ADM VPS37C ASTN2 MAOA PLCD3 GPR137B GADD45B FLCN TTC39C CDKN1A RUFY3 ZBTB7C PMP22 PLEKHO1 DGKD ZNF329 HDGFL3 COL4A6 TENT5C WDFY2 PGBD1 SH2D3A RHOB PGM2L1 MAP1LC3B IGFBP4 LYST VAMP1 CMTM3 NPAS1 ITPR1 COL4A5 EOLA2 RAB8B BCL9 ITPRIPL2 EHD2 FNDC4 EIF2AK3 BST2 SNURF FAM131A ODAD4 SFXN5 NQO1 IRF6 SERTAD1 P4HA1 ABLIM1 FHL2 DDIT3 SEMA3C EPAS1 PHKG1 ZFAND3 SCNN1A KCNMA1 MSI2 CPE HSPA2 ASPH NBEA

Column: 41467_2018_3264_MOESM4_ESM.xlsx-Figure_Supp_1j-Unnamed_8
Caption: performed with genesets retrieved from both public available databases and indicated papers (Supplementary Data **1**)  Supplementary Data 1
Genes (229): PDE8A RGL1 SLC43A3 B3GNT5 ELP3 ALDOC CCT6A IPO11 TFAP2C ARL4C PHF14 MRGPRX3 UQCRH APOC1 FAM43A AK2 FGD1 AKR1B1 FAS HNRNPA1 ARHGAP26 C1R RECK UST CNTNAP3 REXO4 MAPK1 APCDD1 PLTP PRICKLE1 EML1 SASH1 IL20RB FZD9 HAPLN3 CDK6 RPL28 RPL13 ZNF581 C1RL ABL1 TOP1MT RPAP2 RAB38 RPS15A MYH3 PTCH1 NASP CDCA7 DHX29 PRRG1 NDUFV3 TMEM43 CREG1 MID1 GPHN POLR1E HUWE1 PIK3R1 MATN2 REXO2 KCNQ3 HELLS CISD1 NIBAN1 FLNA METTL13 BACE2 CHST3 MTMR2 TIMM44 TGFBR2 COL6A2 YAF2 ZHX1 SNCAIP ACER3 EMILIN2 RHBDF2 MARCHF3 CDH3 FSCN1 NSMAF CPS1 CHRM3 DEGS1 UQCRHL KCNG1 SUPT3H EGFR SLC6A15 ADCY3 SVIL TLE4 ADGRA3 UBE2O FMNL2 PYGB FAM171A1 CAMK2D CASP1 CLDN11 CKS1B SMAD7 NLE1 FSTL1 SGCE FOXC2 RPL37A GLIPR1 SLCO3A1 PRDM1 AXIN2 CBR1 CAMK2B VIM SLC15A3 CC2D2A P3H2 LRIG3 DAB2 C1S HADHA BRSK1 MEX3B LRFN4 DAPK2 FZD3 SMYD2 TIAM2 CYP2U1 SLC39A14 CCT4 ADISSP DYRK2 RNF216 CDIN1 PRELID1 FANCE HOXA5 GPM6B FBL SIRPA VSNL1 CD82 LAPTM4B DIPK2A CMTM7 PHGDH FAM135A PRKDC RASA3 GRB14 HPS5 MTHFD1L FOXC1 C2CD2 SGK1 NPAS2 SLC30A5 MRPL1 FZD7 LMO4 BCL11A CSNK2A2 MRAS CALD1 SOX7 DDR2 CYRIA PTPN14 UGP2 FZD1 PDCD7 RAVER2 SYNM SPARCL1 MARK1 TNFAIP6 ANKRD6 ACSL4 SFRP1 IPO5 USP13 AOPEP DCLRE1C CRYAB NFIB RPUSD2 AIF1L TGFBR3 CCNB1IP1 OXCT1 RETREG1 ARSB TAP2 RBMX POLR3F IFI16 CDT1 LRPPRC SERPINH1 TCF7L1 WASF3 HNRNPUL2 PPM1F NLGN4X PAFAH1B1 SCFD2 ABCC4 FRMD4A FAM13A POLR3D EHBP1 RUNX3 NAP1L1 ODC1 FOXO1 SAA1 DOCK2 PLXDC2 GNAI1 SERPINE2 EXT2 CLIC4 CAVIN1 PDXK ETV5 SF3A3

Column: 41467_2018_3264_MOESM4_ESM.xlsx-Figure_Supp_3j-Unnamed_1
Caption: performed with genesets retrieved from both public available databases and indicated papers (Supplementary Data **1**)  Supplementary Data 1
Genes (251): HDAC1 PTK7 ISL1 DAAM1 SOX9 PAF1 PRKCA WNT5A SNAI2 FZD10 KRT6A PSEN1 CCND2 PRICKLE2 CAPRIN2 FZD7 VANGL1 SOX7 FZD2 DDIT3 DDB1 LGR4 CSNK2A1 TLE1 SMAD3 CSNK1G1 FGF9 BTRC ZRANB1 RYK PTEN RAC2 ILK PROP1 ASPM SULF2 DIXDC1 CTR9 G3BP1 CTNNBIP1 APCDD1 UBR5 FGFR3 STK4 KREMEN1 RUVBL1 SKIC8 MYC CXXC4 PPARD NLK NPHP3 SOX4 ROCK1 PRKAA1 BCL9L NFAT5 LRP1 TCF7L2 SULF1 AXIN2 HDAC2 MAPK9 ZBTB33 GSK3B WNT2B MITF FRAT1 TLE2 CSNK1A1 CTBP2 PLCB1 CSNK1G3 DKK1 CTBP1 YAP1 CSNK2A2 CFC1 FZD3 NHERF1 MMP7 LEF1 LRP6 HBP1 MYH6 CCND1 WNT10B PRKACB ROCK2 TSC2 CYLD TRPM4 PPM1A DVL3 MDFIC ZNRF3 KREMEN2 ANKRD6 PFDN5 WNT7A LDB1 STRN ZBED3 GLI3 UBE2B PPP3CB SENP2 PRICKLE1 LATS2 PPP3CA FZD4 EMD PTPRU SOSTDC1 FRZB TNKS FZD6 CALCOCO1 WWTR1 PYGO2 RAB5A AXIN1 WNT4 CACYBP KLHL12 NXN INVS TAX1BP3 SFRP2 BRD7 PIAS4 CUL1 MARK1 NFATC4 DAAM2 CHD8 PTPRO FOSL1 JUP RSPO3 ETV2 CD44 FZD9 CSNK2B COL18A1 LRP4 RBX1 SIAH2 LZTS2 CAMK2B DVL1 ZEB2 TCF7L1 PPP3CC APC RNF138 CAMK2G MAPK10 GRB10 MLLT3 STK3 CSNK1D NDRG2 TBX18 CTNND1 DAPK3 RAC1 PLCB3 BAMBI TLE3 EP300 CCND3 CTNNB1 CCDC88C FZD5 SCYL2 CDH2 RNF43 MAD2L2 NDEL1 CELSR2 DVL2 TSKU CDC42 GRK6 GRK5 DISC1 COL1A1 LRP5 EDA BCL9 STK11 PRKX FZD1 CBY1 CAMK2D DLX5 FZD8 AMOTL2 DKK3 JUN BMP2 NFATC3 BICC1 DKK2 AMOTL1 MAPK8 HHEX GATA3 MCC CCNE1 MAP3K7 RAC3 SMAD4 FBXW4 DACT3 WNT7B MARK2 HIC1 WWOX WNT3 CSNK1E EGR1 CSNK1G2 RHOA TBL1X CREBBP ROR2 MED12 LRRFIP2 RNF146 PORCN TLE5 NFKB1 VAX2 PLPP3 LEO1 NKX2-5 PRKCB PPP3R1 FRAT2 GLI1 TGFB1I1 TBL1XR1 NOTCH1 CCNY DAB2 MESP1 CAV1 TLE4 SFRP1

Column: 41467_2018_3264_MOESM4_ESM.xlsx-Figure_Supp_3j-Unnamed_8
Caption: performed with genesets retrieved from both public available databases and indicated papers (Supplementary Data **1**)  Supplementary Data 1
Genes (110): YWHAH AXIN2 FRMD6 LATS2 BMPR1B YWHAE RASSF1 FZD1 TGFBR2 APC TGFB3 BMP2 GDF5 TCF3 WTIP BTRC BIRC2 CCND1 SMAD7 WNT7B TEAD2 DLG4 WNT2B CTNNA1 BIRC5 CCN2 BMPR1A WNT3 PPP2R1B SMAD2 PPP2R2D GLI2 PPP2R1A PPP1CA CCND2 ID3 AMOT PARD6A FZD4 FZD8 SERPINE1 STK3 CRB1 PPP1CC YAP1 AJUBA YWHAZ PPP1CB BBC3 WWTR1 NF2 AMH ACTG1 MOB1B SAV1 PPP2R2A LLGL1 ID1 PARD3 BMP4 CTNNB1 BIRC3 SMAD3 FZD7 LEF1 SNAI2 FZD6 BMPR2 ITGB2 CD2 ID2 YWHAQ PARD6G TGFB2 WNT10B WNT7A PRKCI CSNK1D FGF1 AXIN1 PARD6B DVL2 PPP2CA TCF4 TEAD3 WNT5A MYC DVL3 WNT4 SCRIB ACTB PPP2CB BMP7 DLG1 TCF7L2 PATJ WWC1 CCND3 TEAD4 YWHAB FZD10 YWHAG FZD5 FZD3 CSNK1E PALS1 GSK3B SMAD4 DVL1 MOB1A

Column: 41467_2018_3264_MOESM4_ESM.xlsx-Figure_Supp_3k-Unnamed_1
Caption: performed with genesets retrieved from both public available databases and indicated papers (Supplementary Data **1**)  Supplementary Data 1
Genes (318): RPS24 PSME3 RGS14 RNF4 EEF1B2 DPH3 EXOSC1 MAT2B PMF1 IPMK NFYC NT5C3A ZCCHC7 AAAS QTRT2 DDX54 IFRD1 RPL23 PIDD1 EIF2S2 CLNS1A ERH PRKDC NEK8 MCM4 RTCA GAR1 RANBP1 EPRS1 DERL2 CDK4 EWSR1 SLC33A1 HSPD1 SLBP ZMYND12 CFL1 ATP5F1C FCHSD2 NDUFA13 RDH10 EIF4A2 IARS1 KCTD9 ANAPC10 RPS11 SCAMP4 RPL23A RPS27L EBNA1BP2 RCC1L HNRNPH1 UNG MANF SP1 SESN2 DBT EEF2 ENO3 CSTF1 ZNHIT2 SUMF1 ABCB8 WEE1 DARS1 ATP5MC2 PPP1R7 SUPV3L1 TRAPPC4 SAMD10 SOD1 TM9SF4 S100A13 AHI1 BIVM EIF5A PRPF38B SNRPA1 CCNI CSDE1 SPHK2 TCP1 RANBP2 HNRNPR SLC25A10 MRPS30 SS18 LRRC40 AMD1 ATP5F1E ESPL1 FN1 RPS3 ATF4 LAPTM4A SRSF1 RPS13 UBE2I TRIM8 CCT8 RPL37 DBR1 MTHFD1L GMFB CANX CRAT DLST PFN1 SEH1L RBKS GMPS PLIN3 AKT1S1 NFE2L1 MCM6 MRPL36 CNIH4 RAF1 MMAA ELP1 PNN NFKBIL1 HMGA1 RPL18 ALAD BIRC2 LUC7L ST13 DDB1 ATP5IF1 TNPO3 CSNK2A1 PASK MUTYH KIFC1 ZGPAT DNAJC8 CCND1 ARFRP1 HSD17B12 ELK4 UBQLN4 ZNHIT1 SLC3A2 PRKAB1 RPL7 CCT3 FASTKD4 CHCHD1 TAF15 SF3A2 COX8A PIGW ANP32B PPAN ANKRD10 DNAJB4 ATP6V1F PTBP1 KCNK5 LSM2 RAB34 DCAF11 NACA PCBP1 IPO7 VPS16 DDX31 GTF2IRD2B SLC6A9 ADPGK MRPL50 RPS19 TBC1D17 TOPORS SNX5 RACK1 RRM2 NVL PRDX1 STC2 HDLBP MRPL49 ATAD3A PLOD3 FUBP1 GTF3C4 MAN1B1 RRS1 SOS1 POLH HSPE1 RPL3 RPLP1 COG4 ADHFE1 MMP14 KIF20A SF3B3 MRPL18 ABCE1 TNFAIP1 MRPL57 XPO5 RPL28 AASDHPPT BLM TOE1 PTPA AEN RPLP2 RNMT TRNT1 MAP3K12 LMAN2 PLK4 CLPP AURKB CBX5 TIMM9 AMH POP7 MCM5 GNPAT TACC3 CACYBP HNRNPM MRPL17 RNF41 PLEKHJ1 SUZ12 SMARCAD1 XRN2 LDHA MRPL12 OSGEP NUTF2 SARS2 LAMTOR2 POLR3B RPL14 DDX5 INCENP MRPS28 FNBP4 CCT4 ILF3 BABAM2 RPS27A ATAD2 TAF12 LNPEP TARBP2 SNRPA ATIC STX12 TCEA1 CCT7 RPS14 NME1 MUS81 TOMM20 MIS12 EEF1A1 IMP4 ATF7 TIAL1 PLA2G6 HMMR NUP50 JUNB POGLUT2 ARMC8 ADH5 CDT1 ADSL SLC9A8 SLC7A6 DDX17 HELLS NMD3 THRAP3 MRPS12 NDUFS1 MAF1 RPS12 TRAPPC6B PPCS AGPAT5 RCC1 PPID HNRNPA2B1 DTL TRIP13 NUCLEOLIN RPS25 TRMT10A DYNC2I2 HSPA14 ARV1 CETN3 PNPLA2 MTHFD1 KBTBD3 PRPF19 LMLN DHX9 ZFP36L2 RPL32 G3BP1 SF3A1 CNOT4 BCLAF1 NOLC1 PAICS RPL35A UTP4 COX5A

Column: 41467_2018_3264_MOESM4_ESM.xlsx-Figure_Supp_3k-Unnamed_8
Caption: performed with genesets retrieved from both public available databases and indicated papers (Supplementary Data **1**)  Supplementary Data 1
Genes (219): ZEB2 FOXC2 BCAN NRP2 RSRC1 IRX1 COL27A1 SHOX2 LRP8 EFHD1 MSX1 FEV SPON1 LRAT CDKN2C UCN CHST2 FZD2 MYC FLRT2 IRX5 TDRD6 CNR1 INSM1 ALX3 DLX2 CNTNAP1 CD14 DUSP9 DRD4 SLITRK4 HES7 ALDH1A2 CDH13 NOL3 IL15RA CEBPA GRIN2A NR2F2 WNT5A SOX9 FLI1 STXBP6 WNT3 CBX8 LRRN1 CYP27B1 LEF1 MSX2 HOXC9 EOMES EN2 BCL11A RNF150 PINX1 FRZB TNFAIP2 BMP4 SLIT2 NEFL SEMA6A SERPINE2 HSPA1B COL4A2 BHLHE41 VSX2 GADD45G PRDM8 PCDH7 ST8SIA3 ARHGAP20 NKX2-5 LHX6 SFXN3 HOXC10 FOXD1 FBN1 OSR1 IRS4 HOXB6 PDGFRA HOXA4 HMGA2 UNC5C ADGRA2 MEIS1 RAB20 HSF4 CDKN1C IRF5 SLITRK5 UBE2J1 GPR150 ARG2 HOXA2 GATA3 CPEB2 ALOXE3 SLC30A3 HOXB1 ZFPM1 EPAS1 FOXA1 FZD8 CYP1B1 HOXA6 ASB3 ADM HOXD11 NETO1 ID3 MAB21L2 CDK14 ADRA2B PANK4 DGAT2 PTGER4 MFSD2A ADAMTS1 VAX2 DGAT1 HSPA1A PITX1 TIAM2 IRF2 RTN4RL1 CALN1 BMP7 IRX2 COL4A1 CPNE7 FOXD4 SLC16A2 PTPRT WRAP73 ZC3HAV1 HOXA5 NEUROG2 EFNB2 SOX18 GBF1 EGR2 MAFB FZD1 HEY2 DLX4 ATOH8 CDK5R2 NEUROG3 CAV1 PPP1R14C TBX3 PRKAG2 PTPRU PCDH18 ONECUT2 FOXF2 DKK2 PFDN4 PKP1 HOXB5 IRX3 CCND2 PCDHGC3 UNC5B PHLDA2 FGF9 FOXQ1 DLX3 PAX7 DMRTA1 MTO1 HSPA1L OTP LMBRD1 LOXL3 FOXC1 PTGR3 NPAS2 CREB1 NFIX GRIK2 RTN4RL2 DLX1 HOXC8 CXXC4 CDH4 HOXC6 CDH2 NRP1 CDH11 NKX3-2 CLSTN1 JUN FBN2 STIL BACH2 PHPT1 LMX1B DIO3 COL12A1 FGFR3 CBX4 SLC23A3 IGFBP5 TACSTD2 CCBE1 DLL1 WNT2B LSM2 CXCR4 LRBA AATF TRPC5 GFRA2 MAB21L1 CNIH3 BUB3 TWIST2

Column: 41467_2018_3264_MOESM4_ESM.xlsx-Figure_Supp_3k-Unnamed_15
Caption: performed with genesets retrieved from both public available databases and indicated papers (Supplementary Data **1**)  Supplementary Data 1
Genes (55): REST FBXO15 UCK2 MLLT6 ITGA9 DST SOCS3 DYRK3 PLSCR1 GJA1 SLC20A1 TCF3 CHD9 ZIC5 CAMK2N1 TBL1XR1 PHC1 GJB3 COBL SULF2 CBX7 MSH6 SOCS2 FN1 RARG TBC1D13 IFITM2 JAM2 ANP32A RHOF RPS19 AGTRAP ZIC2 KLF2 UPP1 RBM14 TRIB3 NFKBIA SPRY2 SOX13 CMKLR2 ZFP36L1 MAP4K4 SFRP1 RBBP5 PGAP6 MYBL2 GPA33 CBX1 LEFTY2 KLF9 DLL1 TRIM25 IL6ST ASXL1
